Paper: PMC11648626
Source: Rummagene, which extracts columns of genes from supplementary tables. Genes are given as human symbols even where the study used another organism, and not in the table's order.

Column: pnas.2405337121.sapp.pdf-117-C1
Genes (5): C2, C3, C4A, C5, C6
